Gene lists read by software from the paper's tables and supplementary files (Rummagene). Names were converted to human gene symbols, whatever the organism studied; row order is not kept.

Genes (25): ANKRD13A CALCOCO2 CUL1 EPN1 EPN2 EPN3 EPS15 GGA1 GGA3 HERC1 HERC2 HUWE1 MYO6 NAF1 PDCD6IP RABGEF1 RNF168 RPS27A STAM2 STAMBP TNFAIP3 TOM1L2 UBA52 USP5 ZFYVE9
Column: biomolecules-10-01538.nxml--Yeast-Two-Hybrid
Caption: the RNF11 proteome, which were collected by both Yeast-two-Hybrid (Y2H) and mass spectrometry approaches (**Table 2**)  List of RNF11 binding partners identified by Y2H-screeening (violet) and mass spectrometry (orange) experiments. When known, the domain selected in the Y2H screening is indicated. Proteins have been clustered according to their main biological role. Proteins that have been identified in both systems are shown in boldGene NameIKBKBCHUKS100A8S100A9S100A11EGFRTGFBR1TFRCCD44ATP2B1IFITM3RTN4MYOFDAP3PDXPPHBPHB2APOA2SHROOM3CHCHD3QPCTLTXNLRRC59SOAT1MOGSBRI3BPDRG1VCPDMDMSN

Genes (7): EXOSC10 PTP4A1 RAB6A UBE2E1 UBE2E3 UBE2L3 UBE2V1
Column: biomolecules-10-01538.nxml--Yeast-Two-Hybrid_1

Genes (14): ANKRD13A AUP1 DCUN1D1 ERCC6 IKBKG OPTN POLI PTPRC RNF216 SDCBP SMAD4 SPRTN TAX1BP1 TNFAIP3
Column: biomolecules-10-01538.nxml--Unnamed_4

Genes (30): APOA2 ATP2B1 BRI3BP CD44 CHCHD3 CHUK DAP3 DMD DRG1 EGFR IFITM3 IKBKB LRRC59 MOGS MSN MYOF PDXP PHB1 PHB2 QPCTL RTN4 S100A11 S100A8 S100A9 SHROOM3 SOAT1 TFRC TGFBR1 TXN VCP
Column: biomolecules-10-01538.nxml--Unnamed_6

Paper: PMC7697665
